Source: Rummagene, which extracts columns of genes from supplementary tables. Genes are given as human symbols even where the study used another organism, and not in the table's order.

Genes (8): TWIST2, ATP1B2, IGFBP7, LOX, HEYL, VCAN, CYP1B1, SERPINE1
Column: ijgm-18-7653.nxml-Table_2-Gene

Paper: PMC12722019
